Paper: PMC9270823
Source: Rummagene, which extracts columns of genes from supplementary tables. Genes are given as human symbols even where the study used another organism, and not in the table's order.

Column: 12885_2022_9847_MOESM2_ESM.docx-0-IGFBP-2
Caption: manufacturer’s protocols. Complete list of Human XL Cytokine Array Kit is in Supplementary Table **1**  Additional file 2
Genes (20): CCL2 CXCL10 CXCL11 IGFBP3 IL10 IL11 IL13 IL15 IL17A IL1RN IL2 IL22 IL27 IL3 IL31 IL34 IL4 IL5 IL6 LIF
